Paper: PMC8771003 (part 1 of 2)
Source: Rummagene, which extracts columns of genes from supplementary tables. Genes are given as human symbols even where the study used another organism, and not in the table's order.

Column: JBM4-6-e10572-s003.xlsx-24_hr-Gene_Identifier
Caption: Click here for additional data file
Genes (671): ABCA3 ABCC3 ABITRAM ACAA2 ACBD3 ACOT7 ADAM19 ADAMTS1 ADAMTS2 ADCY8 ADH5 ADM ADPRM ADRA2A ADRB2 AHR ALDH1A1 ALX4 AMY2B ANGPTL2 ANKFN1 ANKRD1 ANKRD16 ANKS6 ANTXR1 ANXA5 APOOL APPL2 ARMCX1 ARSG ARSI ASF1B ASPNAT ASS1 ATP1B3 ATXN7L3B AURKA BAIAP2L1 BAMBI BBS10 BDKRB1 BIRC3 BMP7 BRI3 BRPF3 BRWD1 BST2 BUB1B C12orf75 C19orf53 C21orf58 C2CD2 C4orf46 CAMK2N1 CAMLG CAPN2 CASTOR2 CAVIN2 CCDC167 CCDC194 CCDC34 CCDC8 CCDC80 CCKAR CCL2 CCN1 CCN2 CD44 CDC37L1 CDC42EP2 CDCA5 CDH6 CDK4 CDKN2C CEBPD CEBPZ CETN2 CFH CFL1 CH25H CHD5 CHI3L1 CHMP1B CHP1 CITED4 CKS2 CLDN4 CLEC2B CLIC4 CLN6 CNTNAP3 CNTNAP3B COA3 COL14A1 COL1A2 COL3A1 CPPED1 CREB3L1 CRLF1 CROT CRTAP CTDSP2 CUTC CXCL3 CXCL8 CYGB CYP1B1 CYP24A1 CYP51A1 CYSTM1 DCAF13 DCAF15 DCHS1 DCTN3 DCUN1D3 DDIT4 DDX23 DENND3 DEPP1 DGCR6L DHCR24 DIAPH2 DKK1 DKK2 DLX2 DLX4 DMGDH DNAJB9 DNAJC9 DNASE2 DPYSL3 DRAP1 DRAXIN DUSP1 DUSP5 DUSP6 DYNC1LI1 EBP EDEM2 EEF2K EEIG2 EFNB1 EGR1 EID1 EIF2B2 EIF3E EIF4A2 ELK4 EMILIN1 EMP1 ENDOD1 ENPP1 EPAS1 EPHB3 EPRS1 ERG28 ERRFI1 FAABTP FAAH FABP4 FADS1 FAM220A FAM43A FAM89A FANCG FBN2 FBXO45 FEM1B FEN1 FGF18 FGF7 FGF9 FHIP2A FITM2 FJX1 FKBP5 FLVCR1 FOXC1 FOXC2 FOXF1 FOXL1 FRAT1 FRAT2 FRG1 FRZB FSTL3 FTH1 FUT4 FZD1 FZD4 FZD8 G0S2 GABARAPL1 GABRE GABRQ GADD45GIP1 GALM GALNT10 GARRE1 GAS6 GASK1A GBP2 GBP4 GCC1 GINS2 GLCCI1 GLI3 GLUL GNAO1 GNAQ GPC4 GPR157 GPR27 GPR37 GPR75 GPRIN1 GRK5 GRPEL2 GSTM4 H1-0 H1-1 H1-2 H1-3 H1-4 H1-5 H1-6 H2AC11 H2AC12 H2AC13 H2AC14 H2AC15 H2AC16 H2AC17 H2AC20 H2AC21 H2AC25 H2AC4 H2AC6 H2AC8 H2AX H2AZ1 H2AZ2 H2BC11 H2BC13 H2BC14 H2BC15 H2BC17 H2BC21 H2BC26 H2BC3 H2BC9 H3-3A H3C1 H3C10 H3C11 H3C12 H3C13 H3C2 H3C3 H3C4 H3C6 H3C7 H3C8 H4C1 H4C11 H4C12 H4C13 H4C14 H4C15 H4C16 H4C2 H4C3 H4C4 H4C5 H4C6 H4C8 H4C9 HAS2 HEATR1 HECA HES1 HGF HINT3 HIRIP3 HMGN2 HMOX1 HOMER2 HOMEZ HOXA4 HOXB13 HOXB7 HOXB9 HSPA1A HSPA1B HSPA2 HSPB2 HSPB3 HTRA1 ICAM1 ID2 ID4 IER5L IFI30 IFITM1 IFT70A IGFBP5 IL10RB INAFM2 INHBE IPO7 IQGAP1 IRF9 IRS1 IRS2 ISG15 ITGA1 ITGA4 ITGA5 ITGA9 ITGB3 JPH2 JUN KBTBD6 KBTBD7 KCNC4 KCNJ2 KCNK15 KCTD1 KCTD12 KDELR3 KHDC4 KIAA1614 KIF11 KIF20A KIF4A KLF9 KLHL38 KLHL9 KPNA4 KRT14 KRT15 KRT16 KRT19 KRT4 LACTB2 LAMA1 LANCL2 LOXL2 LRFN4 LRP11 LRRC10B LRRC38 LRRTM2 LUM MAK16 MAP1A MAP3K1 MAPK8IP1 MAPKAPK2 MARCKS MARS2 MARVELD1 MB21D2 MCM5 MCOLN1 MERTK MEX3C MGARP MICALL2 MKNK2 MMP14 MMP15 MMP16 MMP3 MMRN2 MNS1 MOCOS MPLKIP MPV17L2 MRPL17 MRPL51 MRPL53 MRPS18B MRPS30 MRPS6 MRPS7 MSTN MSX1 MT-ND4 MT-ND4L MT-ND5 MT-ND6 MT1E MT1M MT1X MT2A MTAP MTERF2 MYBPH MYH13 MYO1E MYO5B NADSYN1 NAMPT NCAPD2 NCBP2AS2 NDC80 NDFIP1 NDUFAF4 NECTIN1 NEFL NEGR1 NFKBIA NFKBIE NIFK NIT2 NOA1 NOPCHAP1 NOTCH2 NOTUM NR1D1 NR2F1 NT5DC3 NTF3 NTN1 NTSR1 NUDT11 NUFIP2 NYAP1 OAF OGT OLFML2B ORAI3 OSBP OTUD1 OVGP1 PAGR1 PANK3 PCDH9 PCDHB14 PCDHB15 PDAP1 PDE7B PDK4 PF4V1 PGRMC2 PHLDB1 PIK3CA PITX1 PIWIL4 PKNOX2 PLAAT4 PLEKHF2 PLIN2 PLK1 PLPP3 PLPP6 PMAIP1 POLE4 POLG2 POLQ POLR2I POLR2L POLR3D PPID PPP1R15A PPP1R3C PPP1R3D PPP1R3E PPP2CB PRAC1 PRPS1 PSMD2 PTGER2 PTGS2 PTX3 PUM3 PXMP2 PYGB QRFP QSOX1 RAB3D RAB3GAP2 RAD50 RAD54L RASL11B RBM14 RDH10 RETSAT RFC3 RFK RGCC RGS2 RHOBTB3 RING1 RMND5A RNF115 RNF139 RNF141 RNF26 ROCK1 ROM1 RPA3 RPF1 RPIA RPL12 RPL3 RPP25 RPS24 RRP7A RSAD2 RSL1D1 RSL24D1 RTL10 RTL6 RYBP S100A10 S1PR2 SAMD1 SAMD11 SAMD5 SAMHD1 SAMTOR SAT1 SBDS SCARB2 SCD SDHAF4 SEC63 SELENOS SELENOW SEMA3A SERINC2 SERINC3 SERP1 SERPINA3 SERPINE1 SERPINH1 SF3B4 SGPL1 SH3BGRL3 SH3RF1 SH3TC2 SHB SHISA3 SHROOM3 SIAH2 SIGLEC15 SLC14A1 SLC16A2 SLC17A5 SLC19A2 SLC22A15 SLC25A15 SLC25A20 SLC25A6 SLC35F2 SLC5A3 SLFN5 SMIM10 SMIM3 SNAI1 SNAI2 SNAPC1 SNRNP25 SNX33 SOCS1 SOCS3 SOD2 SORL1 SOS2 SOWAHC SOX4 SOX9 SP100 SPAAR SPAG5 SPIDR SPIN4 SPOCK1 SPSB1 SQLE SRP19 SRPRB SRSF9 ST3GAL1 STC2 STEAP1 STS STXBP3 SVEP1 SYNJ2 TAF1D TAF9B TEAD1 TENT5A TENT5B TENT5C TFAP2C TGFBI THBD THBS2 TIGD1 TIGD7 TIMM10B TIMP1 TIMP3 TM4SF1 TMED7 TMEM119 TMEM120B TMEM123 TMEM158 TMEM170B TMEM192 TMEM201 TMEM242 TMEM33 TMEM35B TMEM47 TMEM65 TMEM74 TMT1B TNFAIP6 TNFRSF11B TOMM20 TREX2 TRIB2 TRIM44 TRIM56 TRPV6 TSEN54 TSHZ3 TUBA1B TUBB4B TWIST2 TXNDC17 UAP1L1 UBC UBE2C UFL1 ULBP3 UQCRC2 UST VAT1 VEGFC VMA12 VMAC VSIR VXN WDR3 WDR36 WDR43 WDR5B XRCC1 XYLT1 ZBTB24 ZCCHC24 ZFC3H1 ZFP36L2 ZIC1 ZNF22 ZNF264 ZNF354B ZNF598 ZNF678 ZNF696 ZNF699 ZNF8 ZXDB ZXDC

Column: JBM4-6-e10572-s003.xlsx-48_hr-Gene_Identifier
Caption: Click here for additional data file
Genes (1261): AASDHPPT ABCA3 ABHD16B ABTB2 ACAA2 ACBD3 ACOT7 ACTB ACTRT3 ADAMTS2 ADAMTS4 ADGRL4 ADH5 ADM ADPRM ADRA2A ADRB2 AFG3L2 AGT AHR AKAP5 AKAP8 AKR1E2 AKT1 ALDH1A1 ALG2 ALG6 ALKBH3 ALX3 ALX4 AMPH ANGPTL2 ANKFN1 ANKRD1 ANKRD9 ANKS6 ANP32B ANTXR1 ANXA2R ANXA5 AOPEP AP5B1 APLN ARF4 ARFGAP1 ARG2 ARHGEF28 ARHGEF5 ARIH1 ARMCX1 ARNT2 ARRDC4 ARSG ASF1B ASPNAT ASS1 ATG2B ATG3 ATP13A1 ATP1B3 ATP2A2 ATP5F1B ATP5IF1 ATP5PO ATP6V1C1 ATXN1L B3GALT6 B4GALNT3 B4GAT1 BAIAP2L1 BAMBI BBS1 BCAR3 BIRC3 BLOC1S3 BLVRB BMP6 BMP7 BMS1 BNIP3 BOP1 BORCS6 BRCC3 BRD3OS BRF2 BRI3 BRI3BP BRINP1 BRIX1 BST2 BTBD2 BTG1 BYSL C10orf88 C12orf75 C15orf61 C17orf75 C1QL3 C1orf21 C1orf74 C21orf58 C2CD2 C2orf68 C5orf15 C8orf48 C8orf82 C9orf72 CABLES2 CACNB3 CALHM5 CALM2 CAMK2N1 CAMLG CAMSAP1 CAPN2 CARD10 CASTOR2 CAT CBLN3 CBX8 CCDC127 CCDC18 CCDC194 CCDC28A CCDC39 CCDC59 CCDC6 CCDC8 CCDC80 CCDC86 CCDC87 CCDC88C CCDC89 CCKAR CCL2 CCN1 CCN2 CCN3 CCNA2 CCND1 CCND2 CD44 CD55 CDC37L1 CDC42EP1 CDC42EP2 CDCA4 CDCA5 CDH6 CDK9 CDKN2C CDT1 CEBPD CEBPZ CENPP CETN2 CFAP206 CFAP44 CFAP58 CFH CH25H CHCHD1 CHD1L CHD2 CHD5 CHI3L1 CHIC2 CHML CHMP1B CHMP4A CILP CIPC CIRSR CISD2 CITED4 CLDN4 CLEC2B CLIC2 CLIC4 CLK4 CLPTM1L CNPY4 CNTNAP3 CNTNAP3B COA5 COL14A1 COL15A1 COL1A2 COL3A1 COL4A2 COL5A2 COTL1 COX10 COX5A COX5B COX6B1 CPAP CPE CPNE7 CPPED1 CRAMP1 CREB3 CREB3L1 CRIP1 CRKL CRTAP CS CSF1 CSMD3 CSNK2A2 CSPG4 CSTF2 CSTF3 CTDSP2 CTH CTSC CTU1 CUTC CXCL10 CXCL12 CXCL3 CXCL8 CYGB CYP24A1 CYP51A1 CYS1 CYSTM1 DBN1 DCAF13 DCAF15 DCHS1 DCUN1D3 DDA1 DDIT4 DDIT4L DDRGK1 DDX10 DDX20 DENND3 DEPDC1 DEPP1 DHCR24 DHRS13 DHRS3 DIAPH2 DIO3 DKK1 DKK2 DLG5 DLST DLX2 DMWD DNAJA1 DNAJB2 DNAJB9 DNAJC1 DNASE2 DNHD1 DOLK DPF3 DPYD DPYSL3 DRAXIN DRG1 DTD2 DUSP1 DUSP3 DUSP5 DUSP6 DYNLL2 DYNLT3 E2F1 EBP ECPAS EEF1A1 EEF1A2 EEF1AKMT4 EEF1G EEF2 EEF2K EFNA3 EGR1 EHD4 EID1 EIF1 EIF1B EIF2AK4 EIF2S1 EIF3A EIF3F EIF3G EIF3H EIF4A2 EIF4EBP1 EIF4EBP2 EIF5B ELAC1 EMILIN1 EN2 ENDOD1 ENO2 ENPP1 ENSA EPAS1 EPG5 EPHA4 EPHB3 EPN3 EPRS1 ERG28 ERRFI1 ERV3-1 ERVMER34-1 EXOC8 EXOSC5 EXOSC6 EXT1 F3 F8 FAABTP FAAH FABP4 FABP5 FADD FADS1 FAM117B FAM162A FAM229B FAM43A FAM50A FAM53B FAM78B FANCG FARSA FASTKD5 FAU FBXO30 FBXO45 FBXO46 FBXO8 FDFT1 FDX2 FEM1A FEM1B FEN1 FGF18 FGF7 FGF9 FHIP2A FHIP2B FITM2 FJX1 FKBP5 FLCN FLG FOXC1 FOXC2 FOXD1 FOXF1 FOXF2 FOXK1 FOXL1 FOXO1 FOXQ1 FOXRED1 FPGT FRAT2 FRG1 FRZB FSTL1 FSTL3 FTH1 FUCA2 FUNDC1 FUT4 FZD1 FZD2 FZD8 G0S2 GABARAPL1 GABARAPL2 GABRE GABRQ GALM GALNT1 GALNT9 GARRE1 GAS1 GAS2L1 GAS6 GASK1A GBE1 GBP2 GCC1 GCN1 GCNT3 GDF11 GET4 GFER GIMAP2 GJA1 GLCCI1 GLI3 GLUL GMFB GNAI3 GNAO1 GNB1L GNB2 GOLGA3 GOSR2 GOT1 GPC4 GPR37 GPRC5A GPRIN1 GPS2 GRK5 GRPEL2 GSTM4 GTF2F2 GTF2H4 GTF3A GTF3C6 GTPBP2 H1-0 H1-1 H1-10 H1-2 H1-3 H1-4 H1-6 H2AC11 H2AC12 H2AC13 H2AC14 H2AC17 H2AC4 H2AX H2AZ1 H2AZ2 H2BC12 H2BC14 H2BC15 H2BC17 H2BC21 H2BC3 H2BC9 H3C1 H3C10 H3C12 H4C1 H4C6 HADHA HAS2 HASPIN HBEGF HEATR1 HEATR5A HEATR6 HEBP1 HECA HECTD4 HES1 HEXIM1 HGF HGH1 HGS HINT3 HIRIP3 HLA-A HM13 HMGN2 HMOX1 HNRNPDL HOMER2 HOXA11 HOXB13 HOXB9 HPDL HPX HRCT1 HS6ST1 HSBP1 HSPA14 HSPA1A HSPA1B HSPA2 HSPA5 HSPA6 HSPA9 HSPB2 HSPB3 HSPB8 HSPE1 HTRA1 ICAM1 ID3 ID4 IDNK IER5L IFI16 IFI30 IFI44L IFIH1 IFIT2 IFITM2 IFNE IFRD2 IFT70A IGFBP5 IGFBP6 IGSF9B IL10RB ING2 INHBB INTS5 INTU IPO7 IQGAP1 IRAK2 IRF2BP1 IRS1 IRS2 ISCA1 ISL2 ITGA4 ITGA5 ITGB3 ITM2B JAG1 JPH2 JTB JUN JUNB KATNB1 KAZALD1 KBTBD6 KCMF1 KCNC4 KCNE4 KCNJ14 KCNJ2 KCNK15 KCNK6 KCNS2 KCTD12 KCTD2 KCTD21 KCTD7 KCTD9 KDELR2 KDELR3 KDSR KHDC4 KIAA1614 KIF20A KLF13 KLF16 KLF2 KLF9 KLHL35 KLHL38 KPNA2 KPNA4 KRT15 KRT16 KRT19 KRT32 KRTCAP2 KXD1 LAMA1 LAMTOR5 LANCL2 LAPTM4B LARP1B LARP6 LCMT2 LIN7C LLGL2 LMNB2 LOXL2 LRP11 LRRC10B LRRC3 LRRC38 LRRC59 LRRC66 LRRN4CL LRRTM2 LSM11 LTBP2 LUM LURAP1L LVRN MAB21L1 MAF MAF1 MAML1 MANF MAP10 MAP1A MAP3K13 MAPK11 MAPK8IP1 MAPK8IP3 MAPKAPK2 MARCKS MARS2 MAT2A MB21D2 MBD2 MBLAC2 MC1R MED10 MED17 MED26 MEIS1 MERTK MESD MEX3A MEX3C MFN1 MGARP MGAT2 MICALL2 MIMS2 MLLT11 MMP14 MMP15 MMP16 MMP3 MMRN2 MOCOS MOK MPEG1 MPHOSPH10 MPV17 MRPL12 MRPL13 MRPL30 MRPL35 MRPL38 MRPL41 MRPL46 MRPL54 MRPL57 MRPS21 MRPS26 MRPS30 MRPS6 MSC MSRB2 MT-CO1 MT-CO2 MT-CO3 MT-CYB MT-ND3 MT-ND4 MT-ND4L MT-ND5 MT-ND6 MT1A MT1E MT1M MT1X MT2A MTCL2 MTCP1 MTERF2 MTPAP MUC13 MXD4 MYBPH MYDGF MYH13 MYH9 MYL6 MYO10 MYO1E MYO5B N4BP2L2 NAMPT NANOS1 NAT14 NBPF1 NCAM2 NDFIP1 NDN NDP NDST1 NDUFAF2 NDUFB1 NDUFS2 NDUFS7 NDUFS8 NECTIN1 NEFL NEGR1 NELFB NFE2L3 NFKBIA NFKBIE NFX1 NGRN NHEJ1 NIFK NIT2 NKX1-2 NKX3-2 NOA1 NOC2L NOCT NOL12 NOL9 NOMO2 NOMO3 NOP53 NOPCHAP1 NOTUM NPDC1 NPHP3 NPM3 NPTX2 NQO2 NRBP1 NRBP2 NSD2 NT5DC3 NTAQ1 NTN1 NTSR1 NUDT3 NUP37 NXPH3 NXT1 NYNRIN OAF OGDH OGFR OGT OLFML2B ORAI1 OSBP OSER1 OTUD1 OVGP1 OXA1L PA2G4 PANK3 PAQR8 PARD6B PARD6G PARVG PATL1 PCBD2 PCBP1 PCDHB14 PCDHB15 PCDHB16 PCDHB2 PCNX4 PCYOX1 PDCD5 PDE7B PDK3 PDK4 PDZD8 PELO PES1 PFKL PFN2 PHIP PHKA2 PI4K2A PID1 PIGM PIM3 PINK1 PITX1 PIWIL4 PKDREJ PKNOX2 PLAAT4 PLCD3 PLCG2 PLEKHF2 PLIN2 PLOD3 PLP2 PLPP3 PLXDC1 PMAIP1 PNN PNP PNPLA3 POLG2 POLI POLR1D POLR2C POLR3A POLR3D POLR3E POLR3H POP7 PPID PPIL4 PPM1G PPP1R14B PPP1R15A PPP1R15B PPP1R3D PPP1R3E PPP2CA PPP2R3B PPP3R1 PPP6R1 PRCD PRDM2 PRDX6 PREP PRICKLE4 PRMT6 PRPF3 PRPF31 PRPF39 PRPS1 PRPSAP1 PRR7 PRRC2B PRRG1 PRXL2C PSMB1 PSMG3 PTGER2 PTGER4 PTGS2 PTPN4 PTPN9 PTS PTX3 PUM3 PVR PXMP2 PYGB QRFP QSOX1 RAB11B RAB14 RAB20 RAB32 RAB39A RAB3GAP2 RAB3IP RAB7A RAB7B RAB9B RABGGTB RABL6 RACK1 RAD21 RAD50 RAP2B RAPGEF3 RASL11B RBM14 RBM43 RBM5 RBM8A RBMX RDH10 REEP3 REEP5 REP15 RETSAT RFK RGCC RGS2 RGS9 RHOA RHOB RIDA RIMBP3 RIPK4 RMND5B RNF113A RNF115 RNF215 RNF5 RNFT1 ROM1 RPA4 RPAP2 RPF1 RPGRIP1L RPIA RPL10A RPL12 RPL18A RPL21 RPL23 RPL23A RPL24 RPL27A RPL3 RPL35 RPL37A RPL39 RPL4 RPL7A RPLP2 RPN1 RPP25 RPP30 RPS11 RPS12 RPS13 RPS2 RPS23 RPS24 RPS25 RPS28 RPS3A RPS4X RPS5 RPS6 RPS7 RPS8 RRAS RRP1B RRP9 RSAD1 RSAD2 RSL1D1 RSL24D1 RTCB RTL10 RUNX1 RXFP4 RYBP S100A4 S1PR2 SAMD11 SAMD15 SAMD5 SAMHD1 SAT1 SAYSD1 SBDS SCAF11 SCD SCD5 SCUBE1 SDE2 SDHAF1 SEC61B SELENOK SELENOO SELENOS SEMA3A SERINC1 SERINC2 SERINC3 SERPINA3 SERPINB5 SERPINE1 SERPINH1 SERTAD1 SETD1A SF3A1 SF3A2 SF3B3 SF3B5 SFPQ SFRP2 SFT2D2 SFXN4 SH3BGRL3 SH3RF1 SH3TC2 SHB SHISA2 SHISA3 SHPK SHROOM3 SIAH2 SIGLEC15 SIM2 SIRT4 SIX1 SLC12A7 SLC14A1 SLC16A2 SLC17A5 SLC19A2 SLC22A15 SLC25A15 SLC25A20 SLC25A5 SLC2A1 SLC2A12 SLC2A4RG SLC31A1 SLC35E1 SLC35F2 SLC35F6 SLC4A1AP SLC51B SLC5A3 SLC6A15 SLCO2A1 SLFN5 SLITRK6 SLPI SMAD4 SMARCC1 SMC3 SMIM3 SMYD5 SNAI2 SNAPC1 SND1 SNIP1 SNRNP200 SNRNP25 SNRNP70 SNRPA SOCS1 SOCS3 SOD1 SOD2 SORL1 SOS2 SOWAHC SOX11 SOX2 SOX9 SPAAR SPATA31H1 SPC25 SPCS3 SPEN SPIDR SPOCK1 SPR SPRYD3 SPRYD4 SPTY2D1 SQLE SQSTM1 SRM SRP9 SRPRB SRSF9 SSH1 SSNA1 SSR2 SSTR2 ST3GAL2 STC2 STIMATE STING1 STMN1 STMP1 STN1 SUCLG1 SUCLG2 SUSD6 SYNDIG1L SYNJ2BP SYP SYS1 TAB1 TADA1 TAF1D TAF9B TANGO6 TBC1D9 TBL3 TBX19 TBX2 TCF21 TCTA TEAD3 TEDDM1 TENT5A TENT5B TENT5C TESK1 TEX261 TFAP2C TFAP4 THAP11 THBD THRA THY1 TIGD1 TIGD5 TIGD6 TIMM29 TIMM44 TIMP1 TIMP3 TINCR TLN1 TM4SF1 TMA16 TMEM109 TMEM119 TMEM120B TMEM158 TMEM167A TMEM186 TMEM201 TMEM242 TMEM256 TMEM265 TMEM38A TMEM47 TMEM60 TMEM74 TMEM81 TMOD3 TMSB15A TMT1B TMX1 TNFRSF10A TNFRSF10D TNFRSF11B TNFRSF12A TNPO2 TOMM20 TOMM70 TOP1 TPRN TRABD2A TRAM1L1 TREX2 TRIB2 TRIL TRIM9 TRMT61A TRPV6 TSHZ3 TSPYL1 TSPYL4 TSR1 TTC33 TTC5 TTLL12 TUBB3 TUBB4B TWF2 TWIST2 TXNDC17 TXNDC9 TYRP1 UAP1L1 UBALD2 UBB UBC UBE2C UBE2V2 UBIAD1 UBL4A UBLCP1 UBXN2A UFL1 ULBP3 UNC5B UQCC2 UQCC4 UQCRC2 URB1 UROS UST UTP23 UTP6 VAT1 VEGFC VMA12 VMAC VPS26B VPS4A VSIR VWA8 VXN WASF2 WASL WBP11 WDR3 WDR33 WDR43 WEE1 WIF1 WNK2 WTIP WWP2 XAB2 XK XRCC1 XRCC2 XYLT1 YBX2 YIPF3 YIPF4 YJU2 YRDC YY1 YY2 ZBTB39 ZBTB6 ZC3HAV1 ZCCHC2 ZCCHC24 ZDHHC18 ZDHHC8 ZFAND5 ZFP28 ZFP36L2 ZFPL1 ZIC1 ZMYM6 ZNF132 ZNF14 ZNF157 ZNF212 ZNF22 ZNF296 ZNF354B ZNF365 ZNF367 ZNF395 ZNF425 ZNF441 ZNF486 ZNF503 ZNF519 ZNF547 ZNF579 ZNF585B ZNF587B ZNF593 ZNF598 ZNF608 ZNF622 ZNF628 ZNF653 ZNF678 ZNF696 ZNF699 ZNF703 ZNF709 ZNF775 ZNF786 ZNF804A ZNF830 ZNRF1 ZXDA ZXDB ZXDC

Column: JBM4-6-e10572-s005.xlsx-Subset-VitD24hr-Veh24hr; JBM4-6-e10572-s005.xlsx-Subset_with_Gene_names-VitD24hr-Veh24hr
Caption: Click here for additional data file
Genes (272): ABCA3 ABCC3 ABITRAM ACOT7 ADM ADPRM ADRB2 AHR ALDH1A1 AMY2B ANKFN1 ANKRD1 ANKRD16 ANKS6 APLF APOOL APPL2 ARSG ASPNAT BAIAP2L1 BIRC3 BRI3 BRWD1 C12orf75 C17orf113 C22orf39 CAPN2 CCDC80 CCDC88C CCL2 CCN1 CCN2 CDC37L1 CDC42EP2 CEBPD CHMP1B CITED4 CLIC4 CNTNAP3 CNTNAP3B CPPED1 CXCL3 CXCL8 CYP51A1 CYSTM1 DCUN1D3 DDIT4 DENND3 DEPP1 DHCR24 DIAPH2 DKK1 DMGDH DNAJB9 DNASE2 DUSP1 DUSP5 DYNC1LI1 EBP EDEM2 EEF2K EFNA3 EFNB1 EIF3E EIF4A2 ELK4 EMP1 ENDOD1 EPRS1 ERG28 ERRFI1 FAAH FABP4 FADS1 FAM117B FAM220A FAM43A FAM89A FBN2 FBXO45 FHIP2A FJX1 FKBP5 FLVCR1 FOXC1 FOXC2 FOXL1 FRAT1 FRAT2 FRG1 FRZB FSTL3 FTH1 FUT4 FZD4 GABARAPL1 GALNT10 GARRE1 GAS6 GASK1A GLCCI1 GLUL GNAQ GPC4 GPR157 GPR27 GSTM4 H1-0 HECA HMOX1 HOMER2 HS6ST3 HSPB2 HSPB3 ICAM1 ICE2 INAFM2 IPO7 IQGAP1 IRS2 ITGA1 ITGA5 ITGA9 JPH2 KBTBD6 KBTBD7 KCNC4 KCNK15 KCTD12 KDELR3 KLF9 KLHL35 KLHL38 KPNA4 KRT4 LACTB2 LAMA1 LRFN4 MAP3K1 MAPKAPK2 MB21D2 MERTK MKNK2 MMP15 MOCOS MT1E MT1M MT1X MT2A MTERF2 MYH13 MYO1E NADSYN1 NAMPT NEFL NEGR1 NFKBIA NIFK NIT2 NOPCHAP1 NR2F1 NT5DC3 NUDT11 NUFIP2 NYAP1 OGT ORAI3 OTUD1 OVGP1 PANK3 PCDH9 PDCD5 PDE7B PDK4 PER1 PGRMC2 PIK3CA PIWIL4 PLIN2 PLPP3 PLPP6 PMAIP1 POLG2 PPP1R15A PPP1R3C PPP1R3D PPP1R3E PPP2CB PTGER2 PTX3 PYGB RASL11B RFK RGCC RGS2 RHOBTB3 RMND5A RNF115 RNF141 ROCK1 RPS24 RSL24D1 S1PR2 SAMTOR SAT1 SCARB2 SCD SDHAF4 SEC63 SELENOS SERINC3 SERP1 SERPINA3 SERPINE1 SGPL1 SH3RF1 SHROOM3 SLC17A5 SLC19A2 SLC22A15 SLC25A6 SLC35F2 SLCO2A1 SLFN5 SMIM10 SNAPC1 SOCS1 SOS1 SOS2 SOWAHC SP100 SPIDR SQLE SRP19 ST3GAL1 STC2 STS SYCP2L SYNDIG1L TAF1D TEAD1 TENT5B THBS1 TIGD1 TIGD7 TM4SF1 TMEM120B TMEM123 TMEM170B TMEM192 TMEM242 TMEM33 TMEM35B TMEM47 TRIM44 TWIST2 USP9Y UST VMAC VSIR XYLT1 ZC3HAV1L ZFAND5 ZFP36 ZFP36L2 ZNF264 ZNF354B ZNF678 ZNF699 ZNF8 ZXDA ZXDB

Column: JBM4-6-e10572-s005.xlsx-Subset-VitD24hr-Veh24hr_1; JBM4-6-e10572-s005.xlsx-Subset_with_Gene_names-VitD24hr-Veh24hr_1
Caption: Click here for additional data file
Genes (289): ACAA2 ADAM19 ADAMTS1 ADAMTS2 ADCY8 ADRA2A ALX4 ANGPTL2 ANTXR1 APLN ARSI ASF1B ASS1 AURKA BAMBI BDKRB1 BMP6 BMP7 BRD3OS BRPF3 BST2 C21orf58 C2CD2 C4orf46 CALHM5 CAMK2N1 CASTOR2 CCDC194 CCDC34 CCKAR CD44 CDCA5 CDH6 CDKN2C CETN2 CFAP206 CFH CH25H CHD5 CHI3L1 CLDN4 CLEC2B CLIC2 CNPY4 COL14A1 COL3A1 CREB3L1 CRLF1 CROT CSF1 CTDSP2 CYGB CYP1B1 CYP24A1 DCAF15 DCHS1 DCTN3 DKK2 DLX2 DLX3 DLX4 DPYSL3 DRAXIN DUSP6 EEIG2 EGR1 EIF2B2 EMILIN1 ENPP1 EPAS1 EPHB3 FEN1 FGF18 FGF9 FITM2 FOXF1 FZD1 FZD8 G0S2 GABRE GABRQ GATA6 GBP2 GBP4 GLI3 GNAO1 GPR37 GPR75 GPRIN1 GRK5 GTF2F2 H1-1 H1-2 H1-3 H1-4 H1-5 H1-6 H2AC11 H2AC12 H2AC13 H2AC14 H2AC15 H2AC16 H2AC17 H2AC20 H2AC21 H2AC25 H2AC4 H2AC6 H2AC8 H2AX H2AZ2 H2BC10 H2BC11 H2BC13 H2BC14 H2BC15 H2BC17 H2BC21 H2BC26 H2BC3 H2BC4 H2BC6 H2BC7 H2BC8 H2BC9 H3C1 H3C10 H3C11 H3C12 H3C13 H3C4 H3C6 H3C7 H3C8 H4C1 H4C11 H4C12 H4C13 H4C14 H4C15 H4C16 H4C2 H4C3 H4C4 H4C5 H4C6 H4C8 H4C9 HAS2 HES1 HGF HIRIP3 HMGN2 HOXA4 HOXB13 HSPA1A HSPA1B HSPA2 HTRA1 ID2 ID4 IER5L IFI30 IGFBP5 INHBE IRF9 ISG15 ITGB3 JUN KCTD1 KIF11 KIF20A KLHL25 KRT14 KRT15 KRT16 KRT19 LANCL2 LOC728392 LOXL2 LRP11 LRRC10B LRRC38 LRRN4CL LRRTM2 MAP1A MAPK8IP1 MARCKS MCM5 MEX3B MGARP MICALL2 MMP16 MMP3 MMRN2 MNS1 MRPS18B MSTN MSX1 MYBPH MYO5B NECTIN1 NOTUM NPTX2 NR1D1 NTF3 NTN1 NTSR1 OAF OLFML2B PCDHB14 PCDHB15 PDLIM7 PF4V1 PHLDB1 PITX1 PKNOX2 PLAAT4 PLK1 POLE4 PPIL2 PRAC1 PTGS2 QRFP QSOX1 RAD54L RBM14 RDH10 RFC3 RING1 ROM1 RSAD2 RTP4 SAMD11 SAMD5 SEMA3A SERINC2 SERPINH1 SFRP2 SH3TC2 SHB SHISA3 SIGLEC15 SLC14A1 SLC5A3 SMIM3 SNAI1 SNAI2 SNRNP25 SOCS3 SORL1 SOX9 SPAAR SPAG5 SPIN4 SPOCK1 SPSB1 SYNJ2 TAF9B TENT5A TENT5C TFAP2C THBD TIMP1 TIMP3 TMEM119 TMEM158 TMEM201 TMEM74 TMT1B TNFAIP6 TNFRSF11B TREX2 TRIB2 TRPV6 TSEN54 TSHZ3 TUBA1B TXNDC17 UBE2C UBTD1 ULBP3 VEGFC VXN XRCC1 ZCCHC24 ZIC1 ZNF804A

Column: JBM4-6-e10572-s005.xlsx-Subset-VitD48hr-Veh48hr; JBM4-6-e10572-s005.xlsx-Subset_with_Gene_names-VitD48hr-Veh48hr
Caption: Click here for additional data file
Genes (640): AARS1 AATF ABCA3 ABTB2 ACBD3 ACKR3 ACOT7 ADH5 ADM ADPRM ADRB2 AFG3L2 AKAP8 AKR1E2 AKT1 ALCAM ALDH1A1 ALG2 ALX3 AMPH ANKFN1 ANKRD1 ANKRD16 ANKRD9 ANP32B ANXA2R ARFGAP1 ARG2 ARHGEF5 ARIH1 ARMCX1 ARSG ASPNAT ATG4B ATP13A1 ATXN1L BAIAP2L1 BAMBI BHMT BIRC3 BLOC1S3 BLZF1 BNIP3 BOP1 BORCS6 BRF2 BRI3 BRIX1 BTBD2 BTG1 BYSL C10orf88 C12orf75 C15orf61 C1orf115 C8orf82 C9orf72 CAMLG CAMSAP1 CAPN2 CARD10 CBX8 CCDC28A CCDC59 CCDC6 CCDC80 CCDC86 CCDC88C CCL2 CCN1 CCN2 CCN3 CCNA2 CCND2 CCNL2 CCSAP CD55 CDC37L1 CDC42EP1 CDC42EP2 CDCA4 CDCA5 CDT1 CEBPD CEBPZ CENPV CFAP58 CHD2 CHMP1B CIRSR CITED4 CLDN1 CLK4 CLPTM1L CNTNAP3B COL4A2 COMTD1 COTL1 COX10 CPAP CPNE7 CPPED1 CREB3 CRTAP CS CSMD3 CSPG4 CTH CTSC CTU1 CUTC CXCL10 CXCL3 CXCL8 CYP51A1 CYSTM1 DCUN1D3 DCUN1D4 DDIT4 DDRGK1 DDX10 DENND3 DEPP1 DGKI DHCR24 DHRS13 DHRS3 DIAPH2 DIXDC1 DKK1 DLG5 DLST DNAJB12 DNAJB2 DNAJB9 DNAJC1 DNAJC16 DNASE2 DRG1 DUSP1 DUSP5 DYNC1LI1 E2F1 EBP EEF1A1 EEF1A2 EEF1AKMT4 EEF1G EEF2 EEF2K EFNA3 EHD4 EIF1 EIF1B EIF3H EIF4A2 EIF4EBP1 EN2 ENDOD1 ENO2 ENSA EPRS1 ERG28 ERRFI1 ERVMER34-1 EXOC8 EXOSC5 EXT1 F3 FAAH FADS1 FAM117B FAM174C FAM43A FAM50A FAM78B FANCG FARSA FAU FBXO30 FBXO45 FBXO46 FBXO8 FBXW5 FDFT1 FDX2 FEM1A FHIP2A FHIP2B FJX1 FKBP5 FLCN FOXC1 FOXC2 FOXF2 FOXL1 FOXO1 FOXO3 FOXQ1 FOXRED1 FRAT2 FRG1 FRZB FSTL3 FTH1 FUT4 FYRD1 GABARAPL1 GALM GALNT9 GARRE1 GAS6 GASK1A GBE1 GCC1 GCN1 GCNT3 GET4 GFER GIMAP2 GLCCI1 GLUL GNAI3 GNB1L GNB2 GOLGA3 GOSR2 GPC4 GPRC5A GRPEL2 GSTM4 GTF2H4 GTPBP2 H1-0 H1-10 H1-2 H1-3 H1-4 H2AC25 HADHA HAPLN3 HASPIN HEATR1 HEATR6 HEBP1 HECA HEY1 HGH1 HGS HLA-A HM13 HMOX1 HMX1 HNRNPDL HOMER2 HPDL HRCT1 HS6ST3 HSPA9 HSPB2 HSPB3 ICAM1 ID3 IFIH1 IFIT2 IFRD2 ING2 INHBE IPO7 IQGAP1 IRAK2 IRF2BP1 IRS1 IRS2 ISL2 ITGA5 JPH2 JUNB KCNC4 KCNG1 KCNJ14 KCNK15 KCTD21 KCTD7 KCTD9 KDSR KHDC4 KLF13 KLF15 KLF16 KLF2 KLF9 KLHL35 KLHL38 KPNA4 KXD1 LAMA1 LARP1B LIMA1 LMBR1L LRRC3 LSM11 LTBR LVRN MAP3K1 MAPK11 MAPK8IP3 MAPKAPK2 MB21D2 MED10 MED26 MERTK MEX3C MIEF2 MMP14 MMP15 MPHOSPH10 MRM1 MRPL12 MRPL38 MRPL41 MRPL46 MRPL54 MRPS21 MRPS26 MRPS30 MSC MT1A MT1E MT1M MT1X MT2A MTCL2 MTERF2 MTFP1 MUC13 MUC5B MYDGF MYH13 MYL6 MYO1E NAMPT NAT10 NDUFAF2 NDUFS2 NDUFS7 NEFL NEGR1 NELFB NFKBIA NFKBIE NFX1 NHEJ1 NIFK NOA1 NOCT NOL12 NOMO3 NOP53 NOPCHAP1 NPAS2 NPDC1 NPHP3 NPIPA3 NPIPB5 NPM3 NQO2 NR1H2 NT5DC3 NXPH3 OGDH OGFR OGT OR2W3 OSBP OSER1 OTUD1 OVGP1 OXA1L PARD6B PATL1 PCBP1 PDCD5 PDE7B PDK4 PER1 PES1 PFKL PGM1 PHC3 PHIP PHKA2 PI4K2A PID1 PIM3 PIWIL4 PKN3 PLCG2 PLEKHF2 PLIN2 PLP2 PLPP3 PMAIP1 PNP POLG2 POLI POLR1D POLR2C POLR3A POLR3D POLR3E POP7 PPIL4 PPP1R15A PPP1R15B PPP1R3D PPP1R3E PPP2R3B PRDM12 PRDX6 PREP PRKAR1A PRKRIP1 PRPF31 PRPS1 PRPSAP1 PRR7 PRRG1 PRXL2C PSMG3 PTGS2 PTPN9 PTS PTX3 PUM3 PVR PWP2 PYGB RAB11B RAB14 RAB1A RAB20 RAB3GAP2 RAB3IP RABGGTB RACK1 RAD50 RALGPS1 RAPGEF3 RASL11B RBM43 RBM5 RGCC RGS2 RGS9 RHOA RHOB RIPK4 RNF113A RNF115 RNF215 RPA4 RPIA RPL10A RPL12 RPL18A RPL23 RPL3 RPL4 RPL7A RPP25 RPS12 RPS18 RPS2 RPS24 RPS28 RPS6 RRAS RRP9 RSAD1 RSAD2 RSL1D1 RSL24D1 RYBP S1PR2 SAT1 SCD SDE2 SDHAF1 SELENOO SELENOS SEPTIN8 SERPINA3 SERPINB5 SERPINE1 SF3A1 SF3A2 SFXN4 SH3RF1 SHPK SHROOM3 SIAH2 SKIL SLC12A7 SLC17A5 SLC19A2 SLC22A15 SLC25A5 SLC2A4RG SLC35F2 SLC6A15 SLC9D1 SLCO2A1 SLFN5 SMAD4 SMIM11 SMPD4 SMYD5 SNAPC1 SND1 SNIP1 SNRPA SOCS1 SOWAHC SPEN SPIDR SPRYD3 SPTY2D1 SQLE SQSTM1 SRM SRP9 SRPRB STC2 SUCLG2 SUSD6 SYNDIG1L TAB1 TADA1 TAF1D TAFAZZIN TANGO6 TBC1D9 TBL3 TBX19 TBX2 TEAD3 TENT5B TESK1 TFAP4 THAP11 TICAM1 TIGD5 TIGD6 TIMM29 TIMM44 TINCR TLNRD1 TM4SF1 TMED1 TMEM109 TMEM120B TMEM186 TMEM223 TMEM256 TMEM265 TMEM47 TMEM60 TMEM81 TNFRSF10A TNFRSF12A TNPO2 TPRN TRIM9 TRMT61A TSC22D3 TSR1 TTLL12 TWF2 TWIST2 TYK2 UAP1L1 UBALD2 UBC UBE2C UBIAD1 UBL4A UQCRC2 URB1 UST VAT1 VMAC VPS4A VSIR VWA8 WASF2 WASL WDR33 WDR43 WEE1 WTIP WWP2 XAB2 XYLT1 YBX2 YJU2 YRDC ZBTB6 ZC3HAV1 ZCCHC2 ZCCHC7 ZDHHC18 ZDHHC8 ZFAND5 ZFP28 ZFP36 ZFP36L2 ZFPL1 ZHX1-C8orf76 ZNF212 ZNF22 ZNF296 ZNF354B ZNF367 ZNF503 ZNF579 ZNF581 ZNF593 ZNF598 ZNF622 ZNF653 ZNF678 ZNF696 ZNF699 ZNF706 ZNF775 ZNRF1 ZXDA ZXDB ZXDC
